Paper: PMC6477790
Source: Rummagene, which extracts columns of genes from supplementary tables. Genes are given as human symbols even where the study used another organism, and not in the table's order.

Column: 41380_2018_345_MOESM3_ESM.xlsx-DE_Validation-GENECARDS_and_UCSC
Caption: pain, where the panel of five validated biomarkers performed better than individual biomarkers (Supplementary Information—**Complete Analyses**)  Complete Data and Analyses
Genes (303): ABCB9, ABHD17A, ACKR2, ADAM22, ADAMTS8, ADAMTSL3, ADARB1, ADRA1A, AGO2, AHDC1, AIF1L, ANK1, ANKRD36C, APEX1, ARL4D, ARVCF, ASB6, ASTN2, ATG7, ATP9B, ATXN1, BCL2, BDH1, BDNF, BIRC5, C1S, CACNG2, CALCA, CALR, CASP6, CCDC12, CCDC124, CCDC61, CCDC85C, CCDC88C, CCL2, CCN1, CCND1, CCND2, CDC34, CDC42SE1, CDK6, CDT1, CDYL, CEACAM7, CENPL, CERS1, CHRM3, CHTF18, CIMAP1B, CLDN23, CLSPN, CNR1, CNTN1, COL27A1, COL2A1, COL4A2, COL6A1, COL9A3, COMT, CPQ, CXCL8, CYP4V2, DCAF12, DENND1B, DMD, DNAJC18, DUS3L, E2F2, ECM1, EDN1, EGLN2, EIF2B3, ELAC2, ERBB4, EVA1B, FAM110D, FAM131A, FAM227B, FAM47B, FARSB, FBXL15, FCGR2B, FGF5, FGFR4, FLT1, FOXO3, FRS3, FXYD2, FZD8, GABRB2, GAL3ST1, GAP43, GBP1, GBP6, GCNT7, GFRA2, GMPR, GNG7, GPRIN2, GPSM2, GRHPR, GSDMB, GSPT1, GTF3C1, HAGH, HAPLN3, HCFC1R1, HIF3A, HLA-DQB1, HLA-DRA, HLA-DRB1, HRAS, HRH3, HSPA8, HTR2A, HTR3A, ID3, IGF1R, IGSF8, IL6ST, IMMP2L, IRS1, ISYNA1, ITGB5, KCNK9, KDM4B, KIDINS220, KLC3, LAMA4, LEMD2, LIN7B, LMNA, LOXL2, LPCAT4, LRRN4, LY6E, LY9, LZTS2, MAOA, MAP3K3, MAPK1, MAPK13, MAPK8, MBD3, MBNL3, MBP, MCRS1, MDM2, MED14, MEGF8, MFAP3, MFAP5, MGMT, MMP25, MOB3B, MTDH, MTERF1, MTHFR, MTMR12, NAA38, NAXE, NCDN, NCLN, NDUFS7, NECAB1, NEFH, NELFB, NF1, NFIB, NKX3-1, NLRP1, NMUR2, NOTCH4, NPFFR1, NPRL3, NPY4R, NRP2, NRXN3, NTN1, OSBP2, PABIR3, PASK, PBRM1, PCBD2, PGM2L1, PHC3, PIGQ, PIK3CD, PIN1, PLEC, PLXNA1, PNOC, POLR1C, POMGNT1, PPFIBP2, PPM1N, PPP1R14B, PPP1R35, PRKAG2, PRKCA, PRKN, PTN, PTPRG, RAB33A, RALGAPA2, RAPGEF3, RASEF, RETREG1, REXO1, RGS14, RHBDF2, RHPN1, RIDA, RNF185, RNF39, ROBO2, RPL10, RPL36, RPL8, RPLP2, RPSA, RUNX1, RUSC2, SAMD3, SCN11A, SCT, SEC14L4, SERPINF1, SESN3, SFPQ, SFRP1, SGCG, SHMT1, SIM2, SLC44A1, SLC45A3, SLC4A9, SLC6A8, SLF1, SLITRK4, SMAD3, SMTN, SMURF2, SOD1, SPCS3, SPINK1, SPON1, SPPL3, SPTBN5, SSBP4, SSH2, STOX2, SVEP1, SYT12, TAGAP, TBC1D7, TCF15, TCF4, TCP11L2, TENM2, TENT5C, TIMP3, TMEM126B, TMEM18, TMEM70, TMSB15A, TNF, TNFRSF11B, TNFRSF1A, TNFRSF25, TNR, TNRC18, TOP3A, TPGS1, TPPP, TRIM15, TRIM58, TRPV1, TRPV3, TSPO, TTC9C, UNC13D, UNC5A, USE1, USP22, VAMP1, VDR, VEGFA, WNK1, XPNPEP2, YBX3, YIF1B, ZAP70, ZNF286A, ZNF429, ZNF441, ZNF571, ZNF624, ZNF628, ZNF91, ZNG1B, ZYX

Column: 41380_2018_345_MOESM3_ESM.xlsx-65_Top_Biomarkers_for_Pain-GENECARDS_and_UCSC; 41380_2018_345_MOESM3_ESM.xlsx-Pain_Biomarkers_in_CMAP-GENECARDS_and_UCSC
Caption: pain, where the panel of five validated biomarkers performed better than individual biomarkers (Supplementary Information—**Complete Analyses**)  Complete Data and Analyses
Genes (56): ASTN2, CALCA, CASP6, CCDC85C, CCND1, CDK6, CLSPN, CNTN1, COL27A1, COL2A1, COMT, DCAF12, DENND1B, DNAJC18, EDN1, ELAC2, GBP1, GNG7, GSPT1, HLA-DQB1, HLA-DRB1, HRAS, HTR2A, LOXL2, LY9, MBNL3, MCRS1, MFAP3, MTERF1, NF1, OSBP2, PBRM1, PHC3, PIK3CD, PNOC, PPFIBP2, PPP1R14B, PTN, RAB33A, RALGAPA2, RETREG1, SFPQ, SHMT1, SMURF2, SVEP1, TCF15, TNFRSF11B, TOP3A, TSPO, VEGFA, WNK1, YBX3, ZNF429, ZNF441, ZNF91, ZYX

Column: 41380_2018_345_MOESM3_ESM.xlsx-60_unique_top_genes-ZNF441
Caption: pain, where the panel of five validated biomarkers performed better than individual biomarkers (Supplementary Information—**Complete Analyses**)  Complete Data and Analyses
Genes (55): ASTN2, CALCA, CASP6, CCDC85C, CCND1, CDK6, CLSPN, CNTN1, COL27A1, COL2A1, COMT, DCAF12, DENND1B, DNAJC18, EDN1, ELAC2, GBP1, GNG7, GSPT1, HLA-DQB1, HLA-DRB1, HRAS, HTR2A, LOXL2, LY9, MBNL3, MCRS1, MFAP3, MTERF1, NF1, OSBP2, PBRM1, PHC3, PIK3CD, PNOC, PPFIBP2, PPP1R14B, PTN, RAB33A, RALGAPA2, RETREG1, SFPQ, SHMT1, SMURF2, SVEP1, TCF15, TNFRSF11B, TOP3A, TSPO, VEGFA, WNK1, YBX3, ZNF429, ZNF91, ZYX
